Paper: PMC5291451 (part 2 of 3)
Gene lists read by software from the paper's tables and supplementary files (Rummagene). Names were converted to human gene symbols, whatever the organism studied; row order is not kept.

Column: pone.0170458.s007.xlsx-Sheet1-Unnamed_4
Genes (1090): AADAT, AARS2, AASS, ABAT, ABCA9, ABCB10, ABCB6, ABCB7, ABCB8, ABCC12, ABCD1, ABCD2, ABCD3, ABCF2, ABHD10, ABHD11, ACAA1, ACAA2, ACACB, ACAD10, ACAD11, ACAD8, ACAD9, ACADL, ACADM, ACADS, ACADSB, ACADVL, ACAT1, ACAT2, ACLY, ACO1, ACO2, ACOT13, ACOT2, ACOT9, ACOX3, ACP6, ACSF2, ACSF3, ACSL1, ACSL4, ACSL5, ACSM1, ACSM2A, ACSM3, ACSM4, ACSM5, ACSS1, ACYP2, ADCK1, ADCK2, ADCK5, ADHFE1, ADO, ADSL, AFG1L, AFG3L2, AGK, AGMAT, AGPAT5, AGPS, AGR2, AGXT, AGXT2, AIFM1, AIFM2, AIFM3, AK2, AK3, AK4, AKAP1, AKAP10, AKR1B15, AKR7A2, ALAS1, ALAS2, ALDH18A1, ALDH1B1, ALDH1L1, ALDH1L2, ALDH2, ALDH3A2, ALDH4A1, ALDH5A1, ALDH6A1, ALDH7A1, ALDH9A1, ALKBH1, ALKBH7, AMACR, AMT, ANGEL2, ANKRD26, APEX2, APOO, APOOL, ARG2, ARMC1, ARMC10, AS3MT, ASAH2, ATAD1, ATAD3A, ATAD3B, ATIC, ATP10D, ATP5F1A, ATP5F1B, ATP5F1C, ATP5F1D, ATP5F1E, ATP5IF1, ATP5MC1, ATP5MC2, ATP5MC3, ATP5ME, ATP5MF, ATP5MF-PTCD1, ATP5MG, ATP5MK, ATP5PB, ATP5PD, ATP5PF, ATP5PO, ATPAF1, ATPAF2, AUH, AURKAIP1, BAD, BAK1, BAX, BBOX1, BCAT1, BCAT2, BCKDHA, BCKDHB, BCKDK, BCL2, BCL2L13, BCS1L, BDH1, BID, BLOC1S1, BOLA1, BPHL, C15orf61, C1QBP, C2orf69, C6orf136, C8orf82, CA5A, CA5B, CARS2, CASP8, CBR4, CCDC127, CCDC136, CCDC51, CCDC90B, CCT7, CDC25C, CERK, CHAT, CHCHD1, CHCHD10, CHCHD2, CHCHD3, CHCHD4, CHCHD5, CHCHD6, CHCHD7, CHDH, CISD1, CKMT1A, CKMT1B, CKMT2, CLIC4, CLPB, CLPP, CLPX, CLYBL, CMC1, CMC2, COA1, COA3, COA5, COA6, COA7, COA8, COASY, COMT, COMTD1, COQ10A, COQ10B, COQ2, COQ3, COQ4, COQ5, COQ6, COQ7, COQ8A, COQ8B, COQ9, COX10, COX11, COX14, COX15, COX16, COX17, COX18, COX20, COX4I1, COX4I2, COX5A, COX5B, COX6A1, COX6A2, COX6B1, COX6B2, COX6C, COX7A1, COX7A2, COX7A2L, COX7B, COX7C, COX8A, COX8C, COXFA4, COXFA4L3, CPOX, CPS1, CPT1A, CPT1B, CPT1C, CPT2, CRAT, CRLS1, CROT, CRY1, CRYZ, CS, CTPS2, CTU1, CYB5B, CYB5R1, CYB5R2, CYC1, CYCS, CYP11A1, CYP11B1, CYP11B2, CYP24A1, CYP27A1, CYP27B1, D2HGDH, DACT2, DAP3, DARS2, DBT, DCAF5, DCAKD, DCXR, DDAH1, DDX28, DECR1, DELE1, DEPP1, DGLUCY, DGUOK, DHODH, DHRS1, DHRS4, DHRS4L2, DHTKD1, DHX29, DIABLO, DLAT, DLD, DLST, DMAC2, DMAC2L, DMGDH, DNAJA3, DNAJC11, DNAJC15, DNAJC19, DNAJC27, DNAJC30, DNAJC4, DNLZ, DRG2, DUS2, DUSP26, DUT, EARS2, ECH1, ECHDC3, ECHS1, ECI1, ECI2, ECSIT, EEFSEC, EFHD1, EHHADH, ELAC2, ELN, EMC2, ENDOG, ERAL1, ETFA, ETFB, ETFDH, ETFRF1, ETHE1, EXOG, FAHD1, FAHD2A, FAM162A, FAM185A, FARS2, FASN, FASTK, FASTKD1, FASTKD2, FASTKD3, FASTKD4, FASTKD5, FDPS, FDX1, FDX2, FDXR, FECH, FH, FIS1, FITM2, FKBP10, FKBP8, FLAD1, FMC1, FOXRED1, FPGS, FTH1, FTMT, FUNDC2, FXN, GADD45GIP1, GALC, GARS1, GATB, GATC, GATD3, GATM, GCAT, GCDH, GCSH, GDAP1, GFER, GFM1, GFM2, GHITM, GK, GK2, GLDC, GLOD4, GLRX, GLRX2, GLRX5, GLS, GLS2, GLUD1, GLYAT, GLYCTK, GMPPB, GNG5, GOT2, GPAM, GPD1, GPD2, GPT2, GPX1, GPX4, GRHPR, GRPEL1, GRPEL2, GRSF1, GSR, GSTK1, GSTZ1, GTPBP10, GTPBP3, GTPBP6, GTPBP8, GUF1, GUK1, HADH, HADHA, HADHB, HAGH, HAO2, HARS2, HCCS, HDDC2, HDHD3, HDHD5, HEBP1, HEMK1, HIBADH, HIBCH, HIGD1A, HIGD2A, HINT2, HK1, HK2, HK3, HMGCL, HMGCS2, HOGA1, HSCB, HSD17B10, HSD17B4, HSD3B1, HSDL1, HSDL2, HSPA9, HSPB7, HSPD1, HSPE1, HTRA2, IARS2, IBA57, IDE, IDH1, IDH2, IDH3A, IDH3B, IDH3G, IDI1, IMMP2L, IMMT, IQCE, IREB2, ISCA1, ISCA2, ISCU, ISOC2, IVD, KARS1, KGD4, KIF1B, KRT5, KYAT3, KYNU, L2HGDH, LACTB, LACTB2, LAMC1, LAMTOR5, LAP3, LARS2, LDHA, LDHAL6B, LDHB, LDHD, LETM1, LETMD1, LIAS, LIPT1, LIPT2, LOC102724023, LONP1, LRPPRC, LYRM1, LYRM2, LYRM4, LYRM7, MACROD1, MAIP1, MALSU1, MAOA, MAOB, MARS1, MARS2, MAT2B, MAVS, MCAT, MCCC1, MCCC2, MCEE, MCU, MCUR1, MDH1, MDH2, ME1, ME2, ME3, MECR, METAP1D, METTL15, METTL17, METTL8, MFN1, MFN2, MGARP, MGME1, MGST3, MICOS10, MICOS13, MICU1, MICU2, MIEF1, MIMS1, MIPEP, MISO1, MIX23, MLYCD, MMAB, MMACHC, MMADHC, MMUT, MOBP, MOCS1, MPC1, MPC2, MPST, MPV17, MPV17L2, MRM1, MRM2, MRM3, MRPL1, MRPL10, MRPL11, MRPL12, MRPL13, MRPL14, MRPL15, MRPL16, MRPL17, MRPL18, MRPL19, MRPL2, MRPL20, MRPL21, MRPL22, MRPL23, MRPL24, MRPL27, MRPL28, MRPL3, MRPL30, MRPL32, MRPL33, MRPL34, MRPL35, MRPL36, MRPL37, MRPL38, MRPL39, MRPL4, MRPL40, MRPL41, MRPL42, MRPL43, MRPL44, MRPL45, MRPL46, MRPL47, MRPL48, MRPL49, MRPL50, MRPL51, MRPL52, MRPL53, MRPL54, MRPL55, MRPL57, MRPL58, MRPL9, MRPS10, MRPS11, MRPS12, MRPS14, MRPS15, MRPS16, MRPS17, MRPS18A, MRPS18C, MRPS2, MRPS21, MRPS22, MRPS23, MRPS24, MRPS25, MRPS26, MRPS27, MRPS28, MRPS30, MRPS31, MRPS33, MRPS34, MRPS35, MRPS5, MRPS6, MRPS7, MRPS9, MRRF, MRS2, MSRA, MSRB2, MTARC1, MTARC2, MTCH1, MTCH2, MTCP1, MTERF1, MTERF2, MTERF3, MTERF4, MTFMT, MTFP1, MTFR1, MTG1, MTG2, MTHFD1, MTHFD1L, MTHFD2, MTHFD2L, MTHFS, MTIF2, MTIF3, MTO1, MTPAP, MTRES1, MTRF1, MTRF1L, MTX1, MTX2, MUL1, MUTYH, MYL10, NADK2, NAGS, NARS1, NARS2, NAXD, NAXE, NBR1, NCOA4, NDUFA1, NDUFA10, NDUFA11, NDUFA12, NDUFA13, NDUFA2, NDUFA3, NDUFA5, NDUFA6, NDUFA7, NDUFA8, NDUFA9, NDUFAB1, NDUFAF1, NDUFAF2, NDUFAF3, NDUFAF4, NDUFAF5, NDUFAF6, NDUFAF7, NDUFAF8, NDUFB10, NDUFB11, NDUFB2, NDUFB3, NDUFB4, NDUFB5, NDUFB6, NDUFB7, NDUFB8, NDUFB9, NDUFC1, NDUFC2, NDUFS1, NDUFS2, NDUFS3, NDUFS4, NDUFS5, NDUFS6, NDUFS7, NDUFS8, NDUFV1, NDUFV2, NDUFV3, NEU4, NFS1, NFU1, NFXL1, NGRN, NIF3L1, NIPSNAP1, NIPSNAP2, NIPSNAP3A, NIPSNAP3B, NIT1, NLN, NLRX1, NME1, NME1-NME2, NME2, NME3, NME4, NME6, NNT, NOA1, NRDC, NSUN3, NSUN4, NT5C, NT5C3A, NT5DC2, NT5DC3, NT5M, NTHL1, NUBPL, NUCB2, NUDT13, NUDT19, NUDT2, NUDT6, NUDT8, NUDT9, OAT, OCIAD1, ODAD2, OGDH, OGDHL, OGG1, OMA1, OPA1, OPA3, OSGEPL1, OTC, OXA1L, OXCT1, OXLD1, OXNAD1, OXR1, OXSM, P4HB, PACRG, PAICS, PAK5, PAM16, PANK2, PARK7, PARL, PARS2, PC, PCBD2, PCCA, PCCB, PCK2, PDE12, PDF, PDHA1, PDHA2, PDHB, PDHX, PDK1, PDK2, PDK3, PDK4, PDP1, PDP2, PDPR, PDSS1, PDSS2, PEX11B, PGAM5, PGS1, PHB1, PHB2, PHYH, PHYHIPL, PHYKPL, PIGY, PINK1, PISD, PITRM1, PLA2G15, PLGRKT, PLPBP, PMPCA, PMPCB, PNKD, PNPLA8, PNPO, PNPT1, POLDIP2, POLG, POLG2, POLRMT, PPA2, PPIF, PPM1K, PPOX, PPTC7, PRDX1, PRDX2, PRDX3, PRDX4, PRDX5, PRDX6, PRELID1, PRELID2, PRELID3A, PRELID3B, PREPL, PRODH, PRODH2, PRORP, PRR5L, PRSS35, PRXL2A, PSTK, PTCD1, PTCD2, PTCD3, PTGES2, PTGR2, PTGR3, PTPMT1, PTRH1, PTRH2, PTS, PUS1, PUSL1, PXMP2, PYCR1, PYCR2, PYURF, QDPR, QRSL1, QTRT1, RAB11A, RAB11B, RAB11FIP5, RAB1B, RAB24, RAB32, RAB35, RAB3D, RAB4B, RAB5IF, RAB8B, RARS1, RARS2, RBFA, RCC1L, RCN2, RDH13, RDH14, REXO2, RFK, RHOA, RHOT1, RHOT2, RIDA, RILP, RIPOR3, RMDN1, RMDN3, RMND1, RNASEH1, ROMO1, RPIA, RPL10A, RPL34, RPL35A, RPS14, RPS15A, RPUSD3, RPUSD4, RSAD1, RTN4IP1, SAMM50, SARDH, SARS1, SARS2, SCCPDH, SCO1, SCP2, SDHA, SDHAF2, SDHAF3, SDHAF4, SDHB, SDHC, SDHD, SDSL, SECISBP2, SEPTIN4, SERAC1, SERHL2, SETD9, SFXN1, SFXN2, SFXN3, SFXN4, SFXN5, SHMT1, SHMT2, SIRT3, SIRT5, SLC16A1, SLC22A4, SLC25A1, SLC25A10, SLC25A11, SLC25A12, SLC25A13, SLC25A14, SLC25A15, SLC25A16, SLC25A18, SLC25A19, SLC25A2, SLC25A20, SLC25A21, SLC25A22, SLC25A23, SLC25A24, SLC25A25, SLC25A26, SLC25A27, SLC25A28, SLC25A29, SLC25A3, SLC25A30, SLC25A31, SLC25A32, SLC25A33, SLC25A34, SLC25A35, SLC25A36, SLC25A37, SLC25A39, SLC25A4, SLC25A40, SLC25A42, SLC25A43, SLC25A44, SLC25A46, SLC25A47, SLC25A48, SLC25A5, SLC25A51, SLC25A6, SLC30A6, SLC30A9, SLIRP, SMDT1, SNAP29, SND1, SNPH, SOD1, SPATA20, SPG7, SPR, SPRYD4, SPTLC2, SQOR, SRSF9, SSBP1, ST20-MTHFS, STAR, STARD7, STOML2, STX17, SUCLA2, SUCLG1, SUCLG2, SUGCT, SUOX, SUPV3L1, SURF1, SYNJ2BP, TACO1, TAMM41, TAP1, TARS2, TATDN3, TCAIM, TCIRG1, TDRKH, TEFM, TFAM, TFB1M, TFB2M, THEM4, THEM5, THG1L, THNSL1, TIMCC, TIMM10, TIMM10B, TIMM13, TIMM17A, TIMM17B, TIMM21, TIMM22, TIMM23, TIMM44, TIMM50, TIMM8A, TIMM8B, TIMM9, TIMMDC1, TK2, TMEM11, TMEM126A, TMEM143, TMEM14C, TMEM160, TMEM186, TMEM223, TMEM65, TMEM70, TMLHE, TMTC1, TOMM20, TOMM22, TOMM34, TOMM40, TOMM40L, TOMM7, TOMM70, TOP1MT, TOP3A, TRAP1, TRIAP1, TRIT1, TRMT10C, TRMT11, TRMT2B, TRMT61B, TRMU, TRNT1, TRUB2, TSFM, TSHZ3, TSPO, TST, TTC19, TUFM, TWNK, TXN, TXN2, TXNDC12, TXNRD1, TXNRD2, UCP1, UCP2, UCP3, UNG, UQCC1, UQCC2, UQCC4, UQCR10, UQCR11, UQCRB, UQCRC1, UQCRC2, UQCRFS1, UQCRH, UQCRQ, UXS1, VAMP1, VAMP8, VARS2, VDAC1, VDAC2, VDAC3, VWA8, WARS2, XPNPEP3, YARS2, YBEY, YME1L1, ZBED5

Column: pone.0170458.s007.xlsx-Sheet1-Unnamed_5
Genes (1104): AADAT, AARS2, AASS, ABAT, ABCA9, ABCB10, ABCB6, ABCB7, ABCB8, ABCC12, ABCD1, ABCD2, ABCD3, ABCF2, ABHD10, ABHD11, ACAA1, ACAA2, ACACA, ACACB, ACAD10, ACAD11, ACAD8, ACAD9, ACADL, ACADM, ACADS, ACADSB, ACADVL, ACAT1, ACAT2, ACLY, ACO1, ACO2, ACOT13, ACOT2, ACOT9, ACOX3, ACP6, ACSF2, ACSF3, ACSL1, ACSL4, ACSL5, ACSM1, ACSM2A, ACSM3, ACSM4, ACSM5, ACSS1, ACYP2, ADCK1, ADCK2, ADCK5, ADHFE1, ADO, ADSL, AFG1L, AFG3L2, AGK, AGMAT, AGPAT5, AGPS, AGR2, AGXT, AGXT2, AIFM1, AIFM2, AIFM3, AK2, AK3, AK4, AKAP1, AKAP10, AKR1B15, AKR7A2, ALAS1, ALAS2, ALDH18A1, ALDH1B1, ALDH1L1, ALDH1L2, ALDH2, ALDH3A2, ALDH4A1, ALDH5A1, ALDH6A1, ALDH7A1, ALDH9A1, ALKBH1, ALKBH7, AMACR, AMT, ANGEL2, ANKRD26, APEX2, APOO, APOOL, ARG2, ARMC1, ARMC10, AS3MT, ASAH2, ATAD1, ATAD3A, ATAD3B, ATIC, ATP10D, ATP5F1A, ATP5F1B, ATP5F1C, ATP5F1D, ATP5F1E, ATP5IF1, ATP5MC1, ATP5MC2, ATP5MC3, ATP5ME, ATP5MF, ATP5MF-PTCD1, ATP5MG, ATP5MK, ATP5PB, ATP5PD, ATP5PF, ATP5PO, ATPAF1, ATPAF2, AUH, AURKAIP1, BAD, BAK1, BAX, BBOX1, BCAT1, BCAT2, BCKDHA, BCKDHB, BCKDK, BCL2, BCL2L13, BCS1L, BDH1, BID, BLOC1S1, BOLA1, BPHL, C15orf61, C1QBP, C2orf69, C6orf136, C8orf82, CA5A, CA5B, CARS2, CASP8, CBR4, CCDC127, CCDC136, CCDC51, CCDC90B, CCT7, CDC25C, CERK, CHAT, CHCHD1, CHCHD10, CHCHD2, CHCHD3, CHCHD4, CHCHD5, CHCHD6, CHCHD7, CHDH, CISD1, CISD3, CKMT1A, CKMT1B, CKMT2, CLIC4, CLPB, CLPP, CLPX, CLYBL, CMC1, CMC2, COA1, COA3, COA5, COA6, COA7, COA8, COASY, COMT, COMTD1, COQ10A, COQ10B, COQ2, COQ3, COQ4, COQ5, COQ6, COQ7, COQ8A, COQ8B, COQ9, CORO7, COX10, COX11, COX14, COX15, COX16, COX17, COX18, COX20, COX4I1, COX4I2, COX5A, COX5B, COX6A1, COX6A2, COX6B1, COX6B2, COX6C, COX7A1, COX7A2, COX7A2L, COX7B, COX7C, COX8A, COX8C, COXFA4, COXFA4L3, CPOX, CPS1, CPT1A, CPT1B, CPT1C, CPT2, CRAT, CRLS1, CROT, CRY1, CRYZ, CS, CTPS2, CTU1, CYB5B, CYB5R1, CYB5R2, CYC1, CYCS, CYP11A1, CYP11B1, CYP11B2, CYP24A1, CYP27A1, CYP27B1, D2HGDH, DACT2, DAP3, DARS2, DBT, DCAF5, DCAKD, DCXR, DDAH1, DDX28, DECR1, DELE1, DEPP1, DGLUCY, DGUOK, DHODH, DHRS1, DHRS4, DHRS4L2, DHTKD1, DHX29, DIABLO, DLAT, DLD, DLST, DMAC2, DMAC2L, DMGDH, DNAJA3, DNAJC11, DNAJC15, DNAJC19, DNAJC27, DNAJC30, DNAJC4, DNLZ, DRG2, DUS2, DUSP26, DUT, EARS2, ECH1, ECHDC3, ECHS1, ECI1, ECI2, ECSIT, EEFSEC, EFHD1, EHHADH, ELAC2, ELN, EMC2, ENDOG, ERAL1, ETFA, ETFB, ETFDH, ETFRF1, ETHE1, EXOG, FAHD1, FAHD2A, FAM162A, FAM185A, FARS2, FASN, FASTK, FASTKD1, FASTKD2, FASTKD3, FASTKD4, FASTKD5, FDPS, FDX1, FDX2, FDXR, FECH, FH, FIS1, FITM2, FKBP10, FKBP8, FLAD1, FOXRED1, FPGS, FTH1, FTMT, FUNDC2, FXN, GADD45GIP1, GALC, GATB, GATC, GATD3, GATM, GCAT, GCDH, GCSH, GDAP1, GFER, GFM1, GFM2, GHITM, GK, GK2, GLDC, GLOD4, GLRX, GLRX2, GLRX5, GLS, GLS2, GLUD1, GLYAT, GLYCTK, GMPPB, GNG5, GOT2, GPAM, GPD1, GPD2, GPT2, GPX1, GPX4, GRHPR, GRPEL1, GRPEL2, GRSF1, GSR, GSTK1, GSTZ1, GTPBP10, GTPBP3, GTPBP6, GTPBP8, GUF1, GUK1, HADH, HADHA, HADHB, HAGH, HAO2, HARS2, HCCS, HDDC2, HDHD3, HDHD5, HEBP1, HEMK1, HIBADH, HIBCH, HIGD1A, HIGD2A, HINT2, HK1, HK2, HK3, HMGCL, HMGCS2, HOGA1, HSCB, HSD17B10, HSD17B4, HSD17B8, HSD3B1, HSDL1, HSDL2, HSPA9, HSPB7, HSPD1, HSPE1, HTRA2, IARS2, IBA57, IDE, IDH1, IDH2, IDH3A, IDH3B, IDH3G, IDI1, IMMP2L, IMMT, IQCE, IREB2, ISCA1, ISCA2, ISCU, ISOC2, IVD, KARS1, KGD4, KIF1B, KRT5, KYAT3, KYNU, L2HGDH, LACTB, LACTB2, LAMC1, LAMTOR5, LAP3, LARS2, LDHA, LDHAL6B, LDHB, LDHD, LETM1, LETMD1, LIAS, LIPT1, LIPT2, LONP1, LRPPRC, LYRM1, LYRM2, LYRM4, LYRM7, MACROD1, MALSU1, MAOA, MAOB, MARS2, MAT2B, MAVS, MCAT, MCCC1, MCCC2, MCEE, MCU, MCUR1, MDH1, MDH2, ME1, ME2, ME3, MECR, METAP1D, METTL15, METTL17, METTL8, MFN1, MFN2, MGARP, MGME1, MGST3, MICOS10, MICOS13, MICU1, MICU2, MIEF1, MIMS1, MIPEP, MISO1, MIX23, MLYCD, MMAB, MMACHC, MMADHC, MMUT, MOBP, MOCS1, MPC1, MPC2, MPST, MPV17, MPV17L2, MRM1, MRM2, MRM3, MRPL1, MRPL10, MRPL11, MRPL12, MRPL13, MRPL14, MRPL15, MRPL16, MRPL17, MRPL18, MRPL19, MRPL2, MRPL20, MRPL21, MRPL22, MRPL23, MRPL24, MRPL27, MRPL28, MRPL3, MRPL30, MRPL32, MRPL33, MRPL34, MRPL35, MRPL36, MRPL37, MRPL38, MRPL39, MRPL4, MRPL40, MRPL41, MRPL42, MRPL43, MRPL44, MRPL45, MRPL46, MRPL47, MRPL48, MRPL49, MRPL50, MRPL51, MRPL52, MRPL53, MRPL54, MRPL55, MRPL57, MRPL58, MRPL9, MRPS10, MRPS11, MRPS12, MRPS14, MRPS15, MRPS16, MRPS17, MRPS18A, MRPS18B, MRPS18C, MRPS2, MRPS21, MRPS22, MRPS23, MRPS24, MRPS25, MRPS26, MRPS27, MRPS28, MRPS30, MRPS31, MRPS33, MRPS34, MRPS35, MRPS5, MRPS6, MRPS7, MRPS9, MRRF, MRS2, MSRA, MSRB2, MT-ATP6, MT-ATP8, MT-CO1, MT-CO2, MT-CO3, MT-CYB, MT-ND1, MT-ND2, MT-ND3, MT-ND4, MT-ND4L, MT-ND5, MT-ND6, MTARC1, MTARC2, MTCH1, MTCH2, MTCP1, MTERF1, MTERF2, MTERF3, MTERF4, MTFMT, MTFP1, MTFR1, MTG1, MTG2, MTHFD1, MTHFD1L, MTHFD2, MTHFD2L, MTHFS, MTIF2, MTIF3, MTO1, MTPAP, MTRES1, MTRF1, MTRF1L, MTX1, MTX2, MUL1, MUTYH, MYL10, NADK2, NAGS, NARS1, NARS2, NAXD, NAXE, NBR1, NCOA4, NDUFA1, NDUFA10, NDUFA11, NDUFA12, NDUFA13, NDUFA2, NDUFA3, NDUFA5, NDUFA6, NDUFA7, NDUFA8, NDUFA9, NDUFAB1, NDUFAF1, NDUFAF2, NDUFAF3, NDUFAF4, NDUFAF5, NDUFAF6, NDUFAF7, NDUFAF8, NDUFB10, NDUFB11, NDUFB2, NDUFB3, NDUFB4, NDUFB5, NDUFB6, NDUFB7, NDUFB8, NDUFB9, NDUFC1, NDUFC2, NDUFS1, NDUFS2, NDUFS3, NDUFS4, NDUFS5, NDUFS6, NDUFS7, NDUFS8, NDUFV1, NDUFV2, NDUFV3, NEU4, NFS1, NFU1, NFXL1, NGRN, NIF3L1, NIPSNAP1, NIPSNAP2, NIPSNAP3A, NIPSNAP3B, NIT1, NLN, NLRX1, NME1, NME1-NME2, NME2, NME3, NME4, NME6, NNT, NOA1, NRDC, NSUN3, NSUN4, NT5C, NT5C3A, NT5DC2, NT5DC3, NT5M, NTHL1, NUBPL, NUCB2, NUDT13, NUDT19, NUDT2, NUDT6, NUDT8, NUDT9, OAT, OCIAD1, ODAD2, OGDH, OGDHL, OGG1, OMA1, OPA1, OPA3, OSGEPL1, OTC, OXA1L, OXCT1, OXLD1, OXNAD1, OXR1, OXSM, P4HB, PACRG, PAICS, PAK5, PAM16, PANK2, PARK7, PARL, PARS2, PC, PCBD2, PCCA, PCCB, PCK2, PDE12, PDF, PDHA1, PDHA2, PDHB, PDHX, PDK1, PDK2, PDK3, PDK4, PDP1, PDP2, PDPR, PDSS1, PDSS2, PEX11B, PGAM5, PGS1, PHB1, PHB2, PHYH, PHYHIPL, PHYKPL, PIGY, PINK1, PISD, PITRM1, PLA2G15, PLGRKT, PLPBP, PMPCA, PMPCB, PNKD, PNPLA8, PNPO, PNPT1, POLDIP2, POLG, POLG2, POLRMT, PPA2, PPIF, PPM1K, PPOX, PPTC7, PRDX1, PRDX2, PRDX3, PRDX4, PRDX5, PRDX6, PRELID1, PRELID2, PRELID3A, PRELID3B, PREPL, PRICKLE4, PRODH, PRODH2, PRORP, PRR5L, PRSS35, PRXL2A, PSTK, PTCD1, PTCD2, PTCD3, PTGES2, PTGR2, PTGR3, PTPMT1, PTRH1, PTRH2, PTS, PUS1, PUSL1, PXMP2, PYCR1, PYCR2, PYURF, QDPR, QRSL1, QTRT1, RAB11A, RAB11B, RAB11FIP5, RAB1B, RAB24, RAB32, RAB35, RAB3D, RAB4B, RAB5IF, RAB8B, RARS1, RARS2, RBFA, RCC1L, RCN2, RDH13, RDH14, REXO2, RFK, RHOA, RHOT1, RHOT2, RIDA, RILP, RIPOR3, RMDN1, RMDN3, RMND1, RNASEH1, ROMO1, RPIA, RPL10A, RPL34, RPL35A, RPS14, RPS15A, RPUSD3, RPUSD4, RSAD1, RTN4IP1, SAMM50, SARDH, SARS2, SCCPDH, SCO1, SCO2, SCP2, SDHA, SDHAF2, SDHAF3, SDHAF4, SDHB, SDHC, SDHD, SDSL, SECISBP2, SEPTIN4, SERAC1, SERHL2, SETD9, SFXN1, SFXN2, SFXN3, SFXN4, SFXN5, SHMT1, SHMT2, SIRT3, SIRT5, SLC16A1, SLC22A4, SLC25A1, SLC25A10, SLC25A11, SLC25A12, SLC25A13, SLC25A14, SLC25A15, SLC25A16, SLC25A18, SLC25A19, SLC25A2, SLC25A20, SLC25A21, SLC25A22, SLC25A23, SLC25A24, SLC25A25, SLC25A26, SLC25A27, SLC25A28, SLC25A29, SLC25A3, SLC25A30, SLC25A31, SLC25A32, SLC25A33, SLC25A34, SLC25A35, SLC25A36, SLC25A37, SLC25A39, SLC25A4, SLC25A40, SLC25A42, SLC25A43, SLC25A44, SLC25A46, SLC25A47, SLC25A48, SLC25A5, SLC25A51, SLC25A6, SLC30A6, SLC30A9, SLIRP, SMDT1, SNAP29, SND1, SNPH, SOD1, SOD2, SPATA20, SPG7, SPR, SPRYD4, SPTLC2, SQOR, SRSF9, SSBP1, ST20-MTHFS, STAR, STARD7, STOML2, STX17, SUCLA2, SUCLG1, SUCLG2, SUGCT, SUOX, SUPV3L1, SURF1, SYNJ2BP, TACO1, TAMM41, TAP1, TARS2, TATDN3, TCAIM, TCIRG1, TDRKH, TEFM, TFAM, TFB1M, TFB2M, THEM4, THEM5, THG1L, THNSL1, TIMCC, TIMM10, TIMM10B, TIMM13, TIMM17A, TIMM17B, TIMM21, TIMM22, TIMM23, TIMM44, TIMM50, TIMM8A, TIMM8B, TIMM9, TIMMDC1, TK2, TMEM11, TMEM126A, TMEM143, TMEM14C, TMEM160, TMEM186, TMEM223, TMEM65, TMEM70, TMLHE, TMTC1, TOMM20, TOMM22, TOMM34, TOMM40, TOMM40L, TOMM7, TOMM70, TOP1MT, TOP3A, TRAP1, TRIAP1, TRIT1, TRMT10C, TRMT11, TRMT2B, TRMT61B, TRMU, TRNT1, TRUB2, TSFM, TSHZ3, TSPO, TST, TTC19, TUFM, TXN, TXN2, TXNDC12, TXNRD1, TXNRD2, UCP1, UCP2, UCP3, UNG, UQCC1, UQCC2, UQCC4, UQCR10, UQCR11, UQCRB, UQCRC1, UQCRC2, UQCRFS1, UQCRH, UQCRQ, UXS1, VAMP1, VAMP8, VARS2, VDAC1, VDAC2, VDAC3, VWA8, WARS2, XPNPEP3, YARS2, YBEY, YME1L1, ZBED5

Column: pone.0170458.s007.xlsx-Sheet1-Unnamed_8
Genes (1099): ABCA1, ABCA12, ABCA3, ABCA7, ABCB5, ABCB6, ABCC11, ABCC2, ABCC4, ABCG1, ABRA, ABTB1, ACE, ACE2, ACIN1, ACLY, ACP1, ACP3, ACTL6A, ACVR1, ACVR1B, ACVRL1, ADA, ADAM12, ADAM17, ADAM8, ADAP1, ADAP2, ADCY1, ADCY2, ADCY3, ADD1, ADI1, ADIPOR1, ADORA2A, ADRA2A, ADRA2C, ADRB1, ADRB2, ADRM1, ADSS2, AFAP1L1, AFDN, AGPAT3, AGRN, AGTR1, AHNAK, AHNAK2, AIP, AKAP10, AKAP7, AKT1, AKTIP, ALDH3A1, ALOX15, ALOX15B, AMBP, AMER1, AMER2, AMN, AMOT, ANGPT1, ANK1, ANK2, ANK3, ANKRD11, ANKRD13A, ANKRD20A1, ANO10, ANO5, ANO6, ANO7, ANO8, ANO9, ANXA1, ANXA2, ANXA3, ANXA4, ANXA8, AOC3, APBB1, APC, APCDD1, APH1A, APLP1, APOB, APP, AQP1, AQP2, AQP3, AQP4, AQP5, AQP7, ARC, ARF6, ARFGAP2, ARHGEF1, ARHGEF39, ARL4A, ARL4C, ARL4D, ARRB2, ARRDC1, ARRDC2, ARRDC3, ARRDC4, ASPH, ATP10D, ATP11C, ATP1A1, ATP1A2, ATP1A3, ATP1B1, ATP1B3, ATP2B2, ATP2B3, ATP2B4, ATP5F1A, ATP5F1B, ATP5PO, ATP6AP2, ATP6V0A1, ATP6V0A2, ATP6V0A4, ATP6V0D2, ATP6V1B1, ATP6V1G3, ATP7A, ATP7B, ATP8A1, ATP8A2, ATP8B1, ATP8B2, ATP8B4, ATXN10, AXIN1, B4GALT1, BACE1, BAG3, BAG4, BAIAP2L1, BAMBI, BASP1, BCAP31, BCAR1, BCORL1, BDKRB2, BEST1, BFSP1, BFSP2, BICD2, BLVRB, BMPR1A, BMPR2, BNC2, BRCA1, BRSK1, BSG, BST2, BTK, BTN3A1, BTN3A2, BTN3A3, C1QTNF1, C2CD5, C5AR1, C5AR2, C6orf89, C9, CA2, CA4, CA9, CABP1, CABP2, CACNA1A, CACNA1C, CACNA1S, CACNB4, CADM1, CALCRL, CALD1, CALHM1, CALY, CAPN1, CAPN2, CAPS, CARD11, CAV1, CAV2, CAV3, CAVIN1, CBL, CBLIF, CCDC124, CCDC62, CCDC70, CCDC8, CCDC88A, CCNY, CCR1, CCR2, CCR5, CCR7, CCRL2, CCT3, CD160, CD164, CD19, CD2, CD244, CD247, CD28, CD320, CD33, CD34, CD36, CD3E, CD4, CD44, CD5, CD55, CD59, CD63, CD70, CD72, CD79B, CD81, CD8A, CD93, CDAN1, CDC42, CDC42EP1, CDC42EP2, CDC42EP4, CDC42SE2, CDCA5, CDH1, CDH13, CDH17, CDH3, CDH4, CDK14, CDK16, CEACAM5, CELSR1, CEP89, CFAP410, CFAP418, CFTR, CHD1L, CHMP4A, CHMP4B, CHP1, CHP2, CHRM2, CIB1, CIP2A, CLASP2, CLDN14, CLDN17, CLDN19, CLDN8, CLIC4, CLN3, CLRN1, CMKLR1, CNKSR2, CNST, COG3, COL25A1, COPRS, CORIN, CORO1A, CR1, CRIPTO, CROCC, CRTAM, CRTC1, CSDE1, CSNK1D, CTLA4, CTNNB1, CTNND1, CTNS, CTSG, CUBN, CUL4B, CXADR, CXCR3, CXCR4, CYBB, CYLD, CYP4A11, CYP4F2, CYTH1, CYTH2, CYTH3, CYTH4, DAAM1, DAB2, DAB2IP, DAG1, DAGLB, DAPP1, DCBLD2, DCSTAMP, DDX23, DDX50, DGKD, DGKG, DGKK, DGKQ, DIRAS1, DIRAS2, DKK1, DLG1, DMTN, DNAAF1, DNAAF4, DNAJB4, DNAJC5, DNER, DPEP1, DPP3, DPP4, DRD1, DRD3, DRD4, DRD5, DSG1, DSG2, DSP, DSTYK, DVL1, DYNC1LI1, DYSF, EBAG9, ECE1, EEA1, EFNA5, EGFR, EHMT1, EIF2B1, EIF5, ELAPOR1, ELMO1, ENAH, ENG, ENO3, ENOX2, ENPP1, ENPP6, EPB41L3, EPB41L5, EPCAM, EPHA1, EPHA2, EPHA3, EPHA5, EPHB1, EPHB3, EPHB4, EPN3, EPS15, EPS8L2, ERBB2, ERBB3, ERBB4, ERBIN, ERMAP, ESD, ESR1, ESYT2, ESYT3, EVA1A, EZR, F11R, F2R, F2RL1, FANCG, FAS, FASN, FAT1, FCGR1A, FCGR3A, FCHO1, FCN1, FER, FERMT2, FES, FFAR2, FFAR3, FGA, FGB, FGF10, FGFR1, FGFR2, FGFR3, FGFR4, FGFRL1, FGG, FHL1, FLCN, FLNA, FLNB, FLNC, FLT1, FLT4, FNIP2, FOLR1, FOLR2, FRMPD2, FXYD6, FYN, FZD2, FZD3, FZD4, FZD7, FZD9, G6PD, GAB2, GABBR2, GAP43, GAPDH, GAS1, GCA, GCC1, GCGR, GEM, GFRA3, GGT1, GHR, GHRHR, GJA5, GLE1, GNAI1, GNAI2, GNAI3, GORASP2, GOT2, GP1BA, GPBAR1, GPBP1, GPC4, GPD1L, GPI, GPIHBP1, GPR143, GPR183, GPR35, GPR37, GPR55, GPR65, GPR85, GPRC5A, GRB14, GRIK3, GRIN1, GRK5, GRM4, GRM6, GSK3B, GSTP1, GUCA1A, HAS2, HAUS7, HCFC2, HCN1, HCN2, HCN3, HCN4, HDAC11, HEPH, HIC2, HINT1, HJV, HLA-DRA, HMGCS1, HOMER2, HOMER3, HPN, HRAS, HSCB, HTR1A, HTR1D, HTR2A, HTR2B, HTR2C, HVCN1, HYAL2, HYCC1, HYLS1, IFI30, IFITM3, IFNAR2, IGFLR1, IHH, IKZF3, IL16, IL1RAPL1, IL6R, INO80B, INPP5K, INSR, IQGAP1, ITCH, ITGA2, ITGA3, ITGA4, ITGA6, ITGAV, ITGB3, ITGB4, ITM2B, ITM2C, ITPR2, ITPR3, ITPRID2, ITSN1, JAG1, JAML, JPT2, JUP, KATNIP, KCNA5, KCNE1, KCNE2, KCNG3, KCNH2, KCNJ11, KCNJ4, KCNJ6, KCNMA1, KCNMB2, KCNMB3, KCNMB4, KCNQ1, KCNS1, KCNS3, KDR, KIAA0319, KIF18B, KIRREL1, KLF5, KLF9, KLHL7, KNTC1, KRIT1, LAMP5, LAMTOR1, LANCL2, LAX1, LCK, LCP1, LDLR, LDLRAP1, LGR4, LGR5, LIG4, LIMA1, LIN7C, LIPH, LIPI, LMAN2, LPAR6, LPO, LPXN, LRATD2, LRP12, LRP5, LRP6, LRPAP1, LRRC8A, LRRFIP1, LUC7L3, LY6K, LYN, MACF1, MADD, MAEA, MAGI2, MALL, MAP1B, MAP2K1, MAP2K2, MAP4, MAPKAP1, MAPT, MARCKSL1, MARK1, MARK2, MARK3, MAS1, MBD3L1, MC1R, MCAM, MCC, MCMBP, MCOLN1, MCTS1, MDH2, MELK, MELTF, MET, METAP2, MFSD2A, MGST2, MIEN1, MLC1, MLKL, MME, MPDZ, MPHOSPH8, MPHOSPH9, MPIG6B, MPL, MRAP, MRAP2, MRC1, MRPL42, MSH6, MSN, MTFR1, MTM1, MTNR1A, MTPAP, MUC13, MUC17, MVB12B, MYH9, MYO10, MYO1A, MYO1C, MYO1G, MYOF, NAIF1, NCAM1, NCBP1, NCS1, NDRG1, NEDD4L, NEU3, NF2, NFATC2, NFE2L2, NFKBIA, NHERF1, NHERF2, NIBAN1, NIBAN2, NISCH, NLGN4X, NLRP10, NMBR, NMT1, NMT2, NOD1, NOD2, NOTCH2, NPC1, NPFFR2, NPHS2, NRG1, NRP1, NRSN2, NSFL1C, NT5E, NTRK1, NTRK2, NUBP1, NUP35, OAS3, OCLN, OCRL, OGT, OLFM4, OLR1, OPRD1, OPRL1, OR51E2, ORC1, ORC2, OSBPL3, OSBPL6, OSBPL7, P2RX2, PAFAH1B2, PAG1, PAK1, PAK1IP1, PALM, PALS1, PANX1, PARD6B, PARM1, PCDHA1, PCDHB4, PCSK9, PDE2A, PDGFC, PDGFRA, PDGFRB, PDPK1, PDS5A, PDXP, PDYN, PDZD11, PFKM, PGM5, PHB1, PHF7, PHLDA3, PHLDB2, PI4K2A, PICK1, PIGR, PIGU, PIGY, PIK3C2A, PIP5K1A, PJA2, PKD2, PKHD1, PKM, PKP1, PKP2, PKP3, PKP4, PLA2R1, PLCE1, PLCG1, PLCG2, PLEKHA1, PLEKHH2, PLG, PLP1, PLP2, PLSCR1, PLSCR4, PODXL, POLE, PON2, POPDC1, PPIL2, PPP1R12B, PPP1R13B, PPP1R9B, PPP4C, PPP6R3, PRC1, PRKAR2A, PRKAR2B, PRKCA, PRKCB, PRKCD, PRKCE, PRKCH, PRKD1, PRKG1, PRMT7, PRMT8, PROM1, PRSS8, PSEN1, PSEN2, PSENEN, PTCH1, PTCHD1, PTEN, PTGDR, PTGFR, PTGIR, PTH1R, PTP4A1, PTPN1, PTPN12, PTPN13, PTPN2, PTPN22, PTPN3, PTPN4, PTPN7, PTPRCAP, PTPRE, PTPRJ, PTPRT, PXK, PXN, PYGL, RAB10, RAB13, RAB21, RAB22A, RAB23, RAB35, RABEPK, RACGAP1, RAF1, RALA, RALB, RALGAPA2, RAMP1, RAMP3, RAP2B, RAP2C, RAPGEF6, RASA3, RASA4, RASAL1, RASGRP2, RASSF1, RASSF3, RCCD1, RDX, RELL1, REPS1, RET, RFFL, RFTN1, RHAG, RHBDF2, RHBDL2, RHBG, RHCG, RHO, RHOB, RHOQ, RIC8B, RIF1, RILPL1, RIN1, RNF169, RNF34, RNF43, RP2, RPSA, RRP8, RTN4RL1, RTN4RL2, RYR1, S100A16, S100A6, S1PR1, S1PR2, S1PR3, SAMHD1, SCAMP5, SCARB1, SCN3B, SCN4B, SCN5A, SCNN1A, SCNN1B, SCNN1D, SCNN1G, SCRIB, SCUBE1, SDCBP, SELP, SEMA4D, SERPINA5, SERPINE2, SETDB1, SGIP1, SGMS2, SH2B2, SH3D19, SHC1, SHROOM4, SIT1, SKAP1, SKAP2, SLC11A2, SLC14A1, SLC16A1, SLC16A3, SLC16A7, SLC17A3, SLC17A5, SLC19A2, SLC1A5, SLC22A11, SLC22A12, SLC22A13, SLC22A17, SLC22A4, SLC22A5, SLC22A6, SLC22A8, SLC22A9, SLC23A1, SLC23A2, SLC26A11, SLC26A6, SLC26A8, SLC26A9, SLC29A1, SLC29A2, SLC2A1, SLC2A4, SLC30A1, SLC30A5, SLC30A8, SLC34A2, SLC35G1, SLC35G2, SLC38A3, SLC39A1, SLC39A14, SLC39A2, SLC39A4, SLC39A6, SLC3A2, SLC40A1, SLC41A3, SLC46A1, SLC4A1, SLC4A4, SLC50A1, SLC51A, SLC51B, SLC52A1, SLC52A2, SLC52A3, SLC5A7, SLC67A1, SLC6A4, SLC6A5, SLC7A5, SLC7A8, SLC8A1, SLC9A1, SLC9A6, SLCO1B3, SLITRK6, SMAD7, SMAGP, SMURF1, SNAP23, SNCA, SNX18, SNX5, SNX9, SOD1, SORT1, SPART, SPG11, SPHK1, SPPL2B, SRA1, SRC, SRPK1, SSH1, STAB1, STAB2, STAG2, STAMBP, STAT2, STEAP2, STIM1, STIM2, STK10, STOM, STOML2, STRAP, STRN3, STUB1, STX2, STX3, STX4, STXBP1, STXBP2, STXBP3, STYK1, SUCLG2, SUDS3, SURF2, SUSD2, SVIL, SYMPK, SYTL1, SYTL2, TAAR5, TACR1, TAS2R16, TBC1D10A, TBC1D10B, TBC1D10C, TCHP, TCIRG1, TDG, TEK, TESC, TF, TGFA, TGFBR1, TGFBR2, TGFBR3, TGM3, TH, THBS1, THY1, TIAM1, TICAM2, TIRAP, TJP2, TLN1, TLR2, TLR4, TLR7, TLR9, TM4SF1, TMEM100, TMEM123, TMEM127, TMEM198, TMEM47, TMEM8B, TMEM97, TMPRSS2, TMPRSS5, TMPRSS6, TNFRSF11A, TNFRSF21, TNFRSF25, TNFSF15, TNK2, TOPBP1, TRABD2A, TRABD2B, TRAF6, TRAT1, TRDN, TRIM4, TRIP6, TRPC1, TRPC3, TRPC4, TRPC6, TRPM4, TRPV2, TRPV5, TSG101, TSPAN1, TSPAN14, TSPAN15, TSPAN33, TSPAN4, TSPAN5, TSPAN9, TSPYL2, TTC17, TTF1, TTYH3, TULP1, TULP3, UBAC1, UBQLN2, UBR2, UCHL1, ULBP1, ULBP2, ULBP3, UMOD, UNC93A, UPF3A, USP21, USP4, USP6, USP6NL, USP8, UTRN, VAPA, VASP, VCAM1, VIM, WBP4, WDR6, WNT2, WWOX, XG, XKR8, XPC, XPO6, YES1, YIPF4, YKT6, YWHAH, ZACN, ZAP70, ZBTB33, ZC3HAV1, ZDHHC20, ZDHHC21, ZDHHC5, ZHX2, ZNF185, ZNRF2, ZNRF3
